Gene lists read by software from the paper's tables and supplementary files (Rummagene). Names were converted to human gene symbols, whatever the organism studied; row order is not kept.

Genes (84): EPHX1 IKBIP GALNT2 P4HA1 TAP1 RAB1A NAGK PLXNB2 PON2 CYB5R3 CTSA MYL9 BMPR2 SLC25A24 PGRMC2 ESYT1 FBXL20 GNA11 ITGA3 MAN2B1 EGFR HLA-B STX12 VIM LAMB2 TRAM1 APP LAMP2 THBS1 NCSTN RABL3 ERGIC2 NEU1 UTRN ITGB1 LMAN2L HLA-C RAB1B LMF2 ZFPL1 CYB5R1 TMEM43 PPIC TAPBP VAMP3 DAG1 SERPINH1 NECTIN2 CNN3 ATL3 FSTL1 UFSP2 AGRN CD81 YIPF5 ABHD12 ARL8A PDIA5 NRAS GGCX POFUT1 COL18A1 RRAS COL6A1 RAB29 CLIC4 CRTAP ERGIC3 ARF4 CTSD RAB5B PDLIM2 ITGAV DHRS7 FNDC3B CALR PXDN GNS GLB1 ATP2B4 ANXA2 PLD3 POFUT2 ITM2B
Column: 13008_2017_32_MOESM1_ESM.xlsx-S1-Unnamed_2

Genes (104): PCNP CDK1 HNRNPK PYM1 FANCI SEC16A ZW10 DCTPP1 VBP1 EIF4G1 ZNF598 EIF3D DNMT1 MCMBP ADSL PRMT5 CCT8 PCBP2 CCT2 DNAJC2 PPAT CIAPIN1 GCN1 SBNO1 UBE2S CAD SMC4 PTMA DCK UBE2K FEN1 RAD23B UBE2T DDX19A RAN THOP1 NCAPD2 GEMIN5 PABPC1 NAA50 SF1 HSP90AB1 MAD2L1 PSME3IP1 MOB1B FARSB LMNB1 CACYBP HSPA8 POLD2 GATAD2A PRMT3 GLOD4 GINS3 PRIM1 FKBP4 RNF214 GPS1 MAT2A ATXN2L RMI2 MCM6 PHB1 CSDE1 PFAS CBFB CTPS1 SF3B3 RUVBL2 GSPT1 POLA1 STIP1 CCT5 DDX6 SMC2 EIF3A RPS2 UCK2 DDX5 GINS2 SRP72 PA2G4 CCT4 NCAPD3 ATIC GGCT MCM7 RANBP1 CNOT1 CBX3 CCT3 RPS8 EFHD2 RPS6KA3 PPP1R2 RRM1 HELLS GLRX3 PMS2 SORD GINS1 HMGB3 RPAP3 DDX3X
Column: 13008_2017_32_MOESM1_ESM.xlsx-S2-Unnamed_2

Paper: PMC5574231
